Source: Rummagene, which extracts columns of genes from supplementary tables. Genes are given as human symbols even where the study used another organism, and not in the table's order.

Genes (6): F8 ATP5PF F2 F3 F7 F5
Column: pone.0234030.s004.doc-0-Antennal_segmengts_1

Paper: PMC7269239
